Gene lists read by software from the paper's tables and supplementary files (Rummagene). Names were converted to human gene symbols, whatever the organism studied; row order is not kept.

Genes (278): ABCA12 ADAM28 ADORA2B AKR1C3 ALDOB AMH AMN ANK3 ANO5 APOBEC4 AQP3 ARHGAP20 ASPM ASPRV1 ATP2A1 ATP6V0A4 AURKB B3GNT7 BAALC BEX5 BTG2 BUB1 C3 C5AR1 CA12 CACNA2D3 CACNG7 CAPN6 CATSPER4 CCDC148 CCDC70 CCNB1 CCR4 CD14 CD2 CD22 CD96 CDC20 CDC25C CDH2 CDHR5 CENPF CHGA CHI3L1 CHMP4C CHRNB3 CITED1 CKAP2L CKMT1A CLDN11 CLEC19A CLEC4A CLHC1 CNTN1 COL4A3 COL8A1 COLQ CRB1 CTRC CTSL CXCL13 CXXC4 CYB561 DAPL1 DDIT4 DLGAP3 DNAJB1 DNTT DOCK3 DSG2 DUOX2 E2F8 EDIL3 EDN3 EFCAB6 EFHD1 EFNA5 EIF2S2 EMILIN3 EPHA3 EPHA4 EPHA5 F2 FABP4 FAM181B FANCD2 FAT2 FBP2 FGFR3 FHAD1 FKBP5 FLRT1 FLT3 FSHR FSIP1 FUOM GABRA1 GAS2L3 GEN1 GFRA3 GGT5 GGT7 GINS2 GLI1 GNG4 GPC5 GPR149 GPX3 GRIK1 HEY1 HHIPL2 HJURP HOXA11 HPCAL4 HSPA1A HSPA6 HTR4 IGDCC3 IGF2 IGFBP3 IGFBPL1 IL16 IL17RB ITIH3 ITIH4 KANK3 KCNE3 KCNK9 KCTD19 KIAA1549L KIF18B KIF4A KIFC1 KLF13 KLF9 KNG1 KNTC1 KRT7 KRT8 LANCL3 LARGE2 LHX9 LIPG LMNB1 LPL LPXN LRAT MAP6 MB MCMDC2 MEGF10 MESP2 MGAM MGP MINAR1 MMRN1 MOG MRC1 MS4A7 MSH4 MYL1 MYL11 NDC80 NDST4 NEFL NEK2 NELL1 NKAIN2 NLRC4 NLRP3 NMUR2 NPTXR NPVF NRG2 NRXN1 OGDHL OPALIN OSR2 OTOS PARM1 PARVG PCDH10 PCDH18 PCNX2 PDK4 PHGDH PHOSPHO1 PLA2G2D PLA2G5 PLAC9 PLAG1 PLK5 PLVAP POLE POU3F4 PPFIA4 PPP2R2B PROX2 PRSS35 PSRC1 PTAFR PTCH2 QRFPR RAD51 RAD54L RAP1GAP RAPGEF4 REN REPS2 RGS2 RGS20 RGS5 RGSL1 RIMS2 RMI2 RPL27A S100A14 SAMD3 SAXO6 SCML4 SCN1A SCUBE1 SDHD SDR16C5 SERGEF SGO1 SH2D1A SH2D6 SH3RF2 SHMT1 SLA SLC36A2 SLC45A1 SLC6A12 SLC6A16 SLC6A17 SLC7A11 SLC7A13 SLC7A2 SLCO4C1 SLPI SMPDL3A SNX20 SPAG5 SPATA31F1 SPTBN5 SRPX2 STPG1 SV2C SVIP SYT12 TARS3 TCAP TDRD9 TIMELESS TLL2 TM4SF1 TNFSF13B TNNC2 TNS4 TOP2A TPD52L1 TRAIP TRIB3 TRIM50 TRIM63 TRPA1 TTN TTYH2 VWA2 WDR64 WNT16 WNT2B ZFP69B ZFR2 ZNF541 ZPBP ZSCAN9
Column: 13048_2023_1178_MOESM3_ESM.xlsx-Suplementary_Table_2-mRNA; 13048_2023_1178_MOESM2_ESM.xlsx-Suplementary_Table_2-mRNA
Caption: correlation was determined among 397 DEmRNAs and 44 DECs in X_LC-vs-D_LC, which led to 4**2**  Additional file 3: Supplementary Table 2. Correlation of circRNA-mRNA

Genes (28): AURKB CENPF CHMP4C CLEC19A DNAJB1 EPHA3 HEY1 HOXA11 IGDCC3 IGF2 IL16 ITIH4 KCNK9 KLF9 MCMDC2 MEGF10 MGAM MSH4 OPALIN PDK4 PLA2G2D RGS5 SCML4 SLA SLC45A1 STPG1 SVIP TTYH2
Column: 13048_2023_1178_MOESM4_ESM.xlsx-Sheet1-mRNA; 13048_2023_1178_MOESM2_ESM.xlsx-Suplementary_Table_3-mRNA
Caption: miRNAs between the two ceRNAs (circRNAs and mRNA). Meanwhile, Pearson correlation was determined among **3**  Additional file 4: Supplementary Table 3. ceRNA score of ceRNA regulatory pairs

Genes (126): ADAM28 ALDOB ARHGAP20 ASPM ASPRV1 ATP6V0A4 AURKB BAALC BTG2 BUB1 CACNA2D3 CACNG7 CAPN6 CATSPER4 CCNB1 CD2 CDC20 CDC25C CDH2 CENPF CHGA CHMP4C CKAP2L CLDN11 CLEC19A CLEC4A COLQ DLGAP3 DNAJB1 DSG2 DUOX2 EFHD1 EMILIN3 EPHA3 EPHA4 FANCD2 FOXM1 FSIP1 GAS2L3 GEN1 GFRA3 GGT7 GINS2 GLI1 GPR149 GPX3 HEY1 HJURP HOXA11 HSPA1A IGDCC3 IGF2 IGFBP3 IGFBPL1 IL16 IL17RB ITIH3 ITIH4 KCNK9 KIF23 KIF4A KIFC1 KLF9 KNTC1 KRT8 LANCL3 LHX9 LIPG LMNB1 LPL LRAT MCMDC2 MEGF10 MGAM MINAR1 MOG MRC1 MSH4 NEFL NLRC4 NLRP3 NMUR2 NRXN1 OGDHL OPALIN PARM1 PCDH18 PDK4 PHGDH PLA2G2D POLE PPP2R2B PRSS35 PSRC1 PTCH2 QRFPR RAD51 RAD54L RAPGEF4 RGS5 SAMD3 SCML4 SCN1A SDHD SDR16C5 SGO1 SLA SLC45A1 SLC6A12 SLC6A16 SLC6A17 SLC7A2 SPAG5 SPTBN5 STPG1 SVIP TDRD9 TIMELESS TLL2 TNS4 TOP2A TRAIP TRIB3 TTYH2 ZPBP ZSCAN9
Column: 13048_2023_1178_MOESM2_ESM.xlsx-Suplementary_Table_1-mRNA
Caption: calculated between 35 DEmiRNAs and 397 DE mRNAs (DEGs), resulting in the identification of 25**1**  Additional file 2: Supplementary Table 1. Correlation and Target Found between miRNA and mRNA

Paper: PMC10280924
